Paper: PMC12650064
Gene lists read by software from the paper's tables and supplementary files (Rummagene). Names were converted to human gene symbols, whatever the organism studied; row order is not kept.

Column: biomimetics-10-00775.nxml-Table_5-Function; biomimetics-10-00775.nxml-Table_7-Function; biomimetics-10-00775.nxml-Table_9-Function
Genes (10): ATP5PF, F10, F11, F12, F2, F3, F5, F7, F8, F9
